Gene lists read by software from the paper's tables and supplementary files (Rummagene). Names were converted to human gene symbols, whatever the organism studied; row order is not kept.

Genes (7): C6, C5, C4A, PLEKHM1, C3, C2, CD80
Column: molecules-22-02158.nxml--Sample
Caption: The experimental design of classical extraction is shown in **Table 5**  Experimental design of classic and ultrasound extractionB1B2B3B4B5B6B7C1C2C3C4C5C6

Paper: PMC6149817
